Paper: PMC12466074
Source: Rummagene, which extracts columns of genes from supplementary tables. Genes are given as human symbols even where the study used another organism, and not in the table's order.

Column: 13293_2025_750_MOESM2_ESM.xlsx-Sheet1-SUP_TABLE_2_-_Results_of_Differential_Expression_Analysis_for_X-linked_genes_SLE_vs_HC_Includes_classification_of_XCI_of_the_XCI_linked_genes
Genes (430): ABCB7, ABCD1, ACOT9, ACSL4, AFF2, AIFM1, ALG13, AMMECR1, AMOT, AP1S2, APEX2, APOO, APOOL, AR, ARAF, ARHGAP4, ARHGAP6, ARHGEF6, ARHGEF9, ARMCX1, ARMCX2, ARMCX3, ARMCX4, ARMCX5, ARMCX5-GPRASP2, ARMCX6, ARSD, ASB9, ATG4A, ATP11C, ATP6AP1, ATP6AP2, ATP7A, ATRX, AVPR2, BCAP31, BCOR, BCORL1, BEX2, BEX4, BEX5, BMX, BRCC3, BRWD3, BTK, C1GALT1C1, CA5B, CACNA1F, CAPN6, CASK, CCDC120, CCDC22, CCNB3, CD40LG, CD99L2, CDK16, CDKL5, CENPI, CETN2, CFP, CHIC1, CHM, CHRDL1, CHST7, CLCN4, CLCN5, CLIC2, CMC4, CNKSR2, COX7B, CSTF2, CTPS2, CUL4B, CXCR3, CXorf38, CXorf58, CXorf65, CYBB, CYSLTR1, DDX3X, DGKK, DIAPH2, DKC1, DLG3, DMD, DNASE1L1, DOCK11, DYNLT3, EBP, EDA, EDA2R, EFHC2, EFNB1, EIF1AX, EIF2S3, ELF4, ELK1, EMD, ENOX2, ERCC6L, F8, F8A1, FAAH2, FAM120C, FAM156A, FAM199X, FAM3A, FAM50A, FANCB, FGD1, FGF13, FHL1, FLNA, FMR1, FOXO4, FOXP3, FRMPD3, FTSJ1, FUNDC1, FUNDC2, G6PD, GAB3, GDI1, GEMIN8, GK, GLA, GNL3L, GPC3, GPC4, GPKOW, GPM6B, GPR174, GPR34, GPR82, GPRASP1, GRIPAP1, GRPR, GSPT2, HAUS7, HCCS, HCFC1, HDAC6, HDAC8, HDX, HMGB3, HMGN5, HPRT1, HSD17B10, HTATSF1, HUWE1, IDH3G, IDS, IGBP1, IKBKG, IL13RA1, IL2RG, IQSEC2, IRAK1, ITM2A, JADE3, KANTR, KCND1, KDM5C, KDM6A, KIF4A, KLF8, KLHL13, KLHL15, KLHL34, KLHL4, KRABD4, L1CAM, LAGE3, LAMP2, LANCL3, LAS1L, LDOC1, LONRF3, MAGED1, MAGED2, MAGEE1, MAGEH1, MAGIX, MAGT1, MAMLD1, MAP3K15, MAP7D2, MAP7D3, MBNL3, MBTPS2, MCF2, MCTS1, MECP2, MED12, MED14, MID1, MID1IP1, MID2, MMGT1, MORC4, MORF4L2, MOSPD1, MOSPD2, MPP1, MSL3, MSN, MTCP1, MTM1, MTMR1, MTMR8, NAA10, NAP1L2, NAP1L3, NDUFA1, NDUFB11, NHS, NHSL2, NKAP, NKRF, NLGN3, NONO, NSDHL, NUDT10, NUDT11, NUP62CL, NXT2, OCRL, OFD1, OGT, OPHN1, OTUD5, P2RY10, PAK3, PBDC1, PCSK1N, PDHA1, PDK3, PDZD11, PDZD4, PGK1, PGRMC1, PHEX, PHF6, PHF8, PHKA1, PHKA2, PIGA, PIM2, PIN4, PJA1, PLP1, PLP2, PLS3, PLXNA3, PLXNB3, PNMA3, PNMA5, PNPLA4, POF1B, POLA1, PORCN, PPEF1, PPP1R3F, PQBP1, PRAF2, PRDX4, PRICKLE3, PRKX, PRPS1, PRPS2, PRRG1, PSMD10, RAB33A, RAB39B, RAB9A, RAB9B, RAI2, RAP2C, RBBP7, RBM10, RBM3, RBM41, RBMX, RBMX2, RENBP, REPS2, RIBC1, RLIM, RNF113A, RP2, RPA4, RPGR, RPL10, RPL36A, RPL39, RPS4X, RPS6KA3, RPS6KA6, RRAGB, SASH3, SAT1, SCML1, SCML2, SH2D1A, SH3BGRL, SH3KBP1, SLC10A3, SLC25A14, SLC25A43, SLC25A5, SLC25A53, SLC35A2, SLC38A5, SLC6A8, SLC7A3, SLC9A6, SLC9A7, SLITRK4, SMARCA1, SMC1A, SMIM10, SMIM10L2A, SMS, SNX12, SOWAHD, SPIN2B, SPIN3, SPIN4, SRPK3, SRPX, SSR4, STAG2, STARD8, STK26, STS, SUV39H1, SYAP1, SYN1, SYP, SYTL4, SYTL5, TAB3, TAF1, TAF9B, TBC1D25, TBC1D8B, TBL1X, TCEAL1, TCEAL2, TCEAL3, TCEAL4, TCEAL8, TCEANC, TENM1, TFE3, THOC2, TIMM17B, TIMM8A, TIMP1, TKTL1, TLR7, TLR8, TMEM164, TMEM185A, TMEM187, TMEM255A, TMLHE, TMSB4X, TRAPPC2, TREX2, TRMT2B, TRO, TSC22D3, TSPAN6, TSPYL2, TSR2, TXLNG, UBA1, UBE2A, UBL4A, UBQLN2, UPF3B, UPRT, USP11, USP27X, USP51, USP9X, UTP14A, UXT, VBP1, VCF2, VMA21, VSIG1, VSIG4, WAS, WDR13, WDR44, WDR45, WNK3, WWC3, XIAP, XK, XKRX, XPNPEP2, YIPF6, YY2, ZBTB33, ZC3H12B, ZC4H2, ZCCHC18, ZDHHC15, ZDHHC9, ZFX, ZMAT1, ZMYM3, ZNF157, ZNF182, ZNF185, ZNF275, ZNF280C, ZNF41, ZNF449, ZNF630, ZNF674, ZNF711, ZNF75D, ZNF81, ZRSR2, ZXDA, ZXDB

Column: 13293_2025_750_MOESM6_ESM.xlsx-Sheet1-Unnamed_1; 13293_2025_750_MOESM11_ESM.xlsx-Sheet1-SUP_TABLE_11_-_Results_for_Differential_Expression_Analysis_SLE_vs_HC_for_XIST_interactome_genes
Genes (70): ALYREF, ATP5F1B, CCAR2, CELF2, CIZ1, DDX1, DDX17, DDX39A, DDX5, DHX9, EIF4A3, ELAVL1, FUBP1, FUS, HNRNPA0, HNRNPA1, HNRNPA2B1, HNRNPA3, HNRNPAB, HNRNPC, HNRNPD, HNRNPDL, HNRNPF, HNRNPH1, HNRNPH3, HNRNPK, HNRNPL, HNRNPM, HNRNPR, HNRNPU, HNRNPUL1, HNRNPUL2, ILF2, ILF3, KHDRBS1, KHSRP, MATR3, NONO, NUCLEOLIN, PABPC1, PARP1, PCBP1, PCBP2, PCK2, PRKDC, PTBP1, RALY, RAVER1, RBM12, RBM14, RBM15, RBMX, RNF20, RNF40, SAFB2, SFPQ, SPEN, SRRT, SRSF1, SRSF2, SRSF3, SYNCRIP, TRIM28, TTN, VIRMA, WAC, WTAP, XPO1, XRCC5, XRCC6

Column: 13293_2025_750_MOESM12_ESM.xlsx-Sheet1-Unnamed_1
Genes (71): ALYREF, ATP5F1B, CCAR2, CELF2, CIZ1, DDX1, DDX17, DDX39A, DDX39B, DDX5, DHX9, EIF4A3, ELAVL1, FUBP1, FUS, HNRNPA0, HNRNPA1, HNRNPA2B1, HNRNPA3, HNRNPAB, HNRNPC, HNRNPD, HNRNPDL, HNRNPF, HNRNPH1, HNRNPH3, HNRNPK, HNRNPL, HNRNPM, HNRNPR, HNRNPU, HNRNPUL1, HNRNPUL2, ILF2, ILF3, KHDRBS1, KHSRP, MATR3, NONO, NUCLEOLIN, PABPC1, PARP1, PCBP1, PCBP2, PCK2, PRKDC, PTBP1, RALY, RAVER1, RBM12, RBM14, RBM15, RBMX, RNF20, RNF40, SAFB2, SFPQ, SPEN, SRRT, SRSF1, SRSF2, SRSF3, SYNCRIP, TRIM28, TTN, VIRMA, WAC, WTAP, XPO1, XRCC5, XRCC6
